Paper: PMC10214398
Source: Rummagene, which extracts columns of genes from supplementary tables. Genes are given as human symbols even where the study used another organism, and not in the table's order.

Column: mmc2.xlsx-Clustergram-Unnamed_2
Caption: and the Robust Multichip Average (RMA) algorithm was used to generate gene expression values (**Table S3**)  Table S3. Table of individual genes expression profiles of A17 and BB1 cells, related to STAR Methods, see also Figure S7B
Genes (795): PCF11, PPIL2, ELAVL4, TMEM132C, CPSF3, DHX35, AKAP9, SNRNP40, KLHL12, SF3A3, HNRNPM, KNSTRN, RBM3, KLHL35, DMBT1, RPS17, CETN2, PUF60, PNN, KLHL30, TTC6, SNRPD1, RPL21, SNRPF, BIRC7, ADCK2, MAGEB16, CWC22, ZFAND1, LMF2, OBSL1, HNRNPUL2, PRPF3, SF3B1, PTBP2, PEAR1, FNDC3A, CCDC92, EIF3M, NUDT21, MDH1, THRAP3, WBP11, CD163L1, EIF2S2, SORBS1, SYNJ1, PPWD1, DCTN2, PPIG, KIF2A, GEMIN5, SLAIN2, KEAP1, TXLNA, SFPQ, SRSF11, SF3B6, EIF4ENIF1, SART3, RSRC1, RAB11B, PQBP1, EMC6, EIF4E3, CCDC66, LATS2, IGF2BP2, DYSF, ACTR8, ZBED6, IGF2BP3, POFUT1, LIN28A, PLEKHG3, HNRNPF, DDX23, G3BP2, RPS11, NCBP2, SF1, EIF4A1, EIF4G3, ALDH8A1, LY9, CHST15, SNW1, PTPN20, PPRC1, BUD13, RAB11A, DDX17, HAUS7, SHD, QRSL1, RBMS3, LYST, CEP19, SAP18, NAA40, KLHL4, CAPRIN2, KXD1, CNTROB, PRPF38A, CPSF1, RBM42, EIF2B1, IL1RN, RPS9, ZRANB2, GRAP, BCO1, CAPS2, MBNL3, ODAD4, HNRNPLL, N4BP3, DRD4, TMEM63C, RPL18, ENKD1, DNAL1, PPIL3, PCBP1, PDE4C, LEPROT, TMEM63A, WDR77, ST7L, GPAA1, U2SURP, XAB2, GPRC5C, PLEKHH1, ARHGAP29, RBMX, PAOX, FKBP11, PLEKHS1, RALY, EXTL1, EIF2S1, RBM45, C2CD3, DOCK8, MAP4K3, SP6, CYB5B, BHLHE22, EIF3A, RSPH1, FLNA, DHRS1, FRMD8, EIF6, RNPS1, C1QBP, RPS23, HSPA1A, RAPSN, CDC45, NPTX2, CPSF2, ANKS1B, PHF5A, GPKOW, LTB, PABPC5, ZC3H10, GPR174, CHODL, CHMP1A, RPL12, FNIP2, RBM4B, PATJ, PRPF18, RPS16, MAL, CD86, RPL15, POLR3H, AVEN, PLA2G6, EIF2AK2, GPR162, CEP68, PRP4K, SPICE1, FGF11, SLU7, LSM3, PRPF8, SNRNP70, WDR83, EIF3I, ZRSR2, SF3B4, EIF2B2, CENPU, TUT1, RTTN, NLRC5, EIF4G2, KIF5B, CDK2, ESS2, ZSCAN10, TAF1D, ANP32A, PLVAP, RUVBL2, TRAF5, CWC15, CETN1, RBM5, SRRM1, SRPK1, RPP25, PSMA1, HNRNPU, LSM4, NIT2, SEMA4F, KATNA1, SRSF1, NUDT5, LEO1, DDX46, RPS3, KDM1A, CHPF, MATK, DDHD2, SNU13, EIF4E2, RBM22, EIF2AK4, CPT1C, CEP112, PRKACA, PSMB5, PCM1, PPIL1, MED20, BCAR3, RP9, PXN, STK32A, TTI2, EIF4EBP1, FXR1, MID1, HIPK1, AMN1, RBM25, DKC1, OFD1, RAB26, TSEN2, VCPIP1, MPP1, USP38, HNRNPH1, MPHOSPH9, SF3B3, CKAP5, RBM10, BICC1, NUDT17, TECPR2, DZIP1, PRPF40A, ZCRB1, MBNL2, KIF1A, HOOK3, ODF2, ESRP2, WDR19, CDKL2, EIF3E, RBM8A, HOXB4, ATAD5, DDX41, PUM2, CDC40, RPS12, EIF4A2, HNRNPD, EIF5, C2CD5, E2F1, SNRPD3, CEP95, CLEC11A, AHI1, ITGB6, HNRNPAB, CEP70, CCAR1, HTATSF1, A1CF, FAM50A, TARDBP, PRPF19, SNRPC, CCP110, MAPRE1, CEP152, FAM32A, CEP85, THAP6, ZFP90, EIF4E, SPPL2B, NHERF1, RAB3IL1, GINS4, CDIP1, UBXN2A, TACC3, PDCD6IP, UPF3B, CROCC, LZTR1, CKAP2, RPL27, BCAS2, FAM117B, RPL23, ROBO2, DHX38, RNF39, PTBP1, ANP32B, NAA38, NINJ2, SF3A2, RBM17, RPL13A, EIF4G1, MTMR11, RPL24, OAZ1, DRC2, OAS2, HPS4, TIAL1, HNRNPR, MSI1, LGI2, HAUS2, GKAP1, TUBG2, DDX1, CAPN6, RBM41, ZBTB24, HEMK2, TRPM1, CELF1, RPS15A, RNF167, EXOSC4, ALPK1, TDRKH, CRIP1, SMAD4, DAZAP1, PPP2R2A, SMU1, GRSF1, ELP6, RPLP2, CDK10, LRIF1, USP39, CWC27, LSM7, RMDN1, TWSG1, ZMYM1, CAPN7, PCBP3, CPA4, ISY1, ASAP1, CLP1, FLII, DNAL4, TGIF2, ALKBH5, RLBP1, RBMS1, WDR13, KCTD1, EIF3G, TRA2B, PIBF1, FBF1, FIP1L1, TBX15, EEF1D, CDC5L, RPL3, SRRM2, VSIG10, FMR1, CELF3, CCDC13, DDX11, PSPC1, NAA11, SRSF3, IK, LRRC7, PABPC1, CDK5RAP2, MAP3K11, PXK, SLC9B1, CPAP, MTMR9, INPP1, SNRPG, TTC39A, SEC14L4, DDX6, HNMT, SNRNP200, SH2B1, RPL10A, EIF3K, RAB11FIP3, FCHO2, PAFAH1B1, MICALL1, PRCC, EIF1, ELAVL3, TNFAIP3, AAAS, ZC3H14, LMNTD1, GAPDHS, RRAGD, SRSF7, ENGASE, HSPA4L, SRSF10, HNRNPA1, CEP192, PLRG1, CNTRL, MAGOH, UBE2Q1, TIA1, SSB, RPL18A, MAGOHB, PRKCQ, NEDD1, SUGP2, ARL3, DDX39B, RPS13, MBNL1, SNAP91, HNRNPUL1, CELF6, TXNL4A, RBM39, CEP55, DDX5, SON, CELF4, SNIP1, EIF3B, RPS8, CASC3, SKA3, ANKAR, SRRT, CLASRP, CNOT4, TUBGCP2, LUC7L3, RPL7, CTNNBL1, SRSF5, SERINC5, PCBP2, HSPBP1, KHDRBS1, SNRPA, POLD4, CCDC51, CELF2, CHTOP, GTSE1, CEP72, RPL6, PTAR1, DHX15, RPL19, SNRPA1, WDR33, SRSF9, HNRNPH3, RAB11FIP5, PRPF31, NIN, WDR62, TEK, KIFC1, YBX2, FUS, NMRK1, VPS37A, LSM5, NOSIP, CALCR, CCNF, SF3B2, EIF2B5, SMIM18, SRSF4, UPF1, TUBGCP5, EIF5A, CPEB2, ZMAT2, RASSF7, RPL5, TAP1, HK2, HAUS1, PPP2CA, TFIP11, LAMP5, CWC25, ABCA13, OCRL, ECM2, RPLP0, BRMS1, CPSF7, CSPP1, EIF2AK1, GNB5, SNRPD2, DLGAP5, TRIM2, EIF3H, NDC80, HNRNPL, EIF3L, HAUS6, NONO, HNRNPA2B1, SAXO6, CCDC57, FXR2, C1QTNF2, LRRCC1, EDRF1, SYF2, UBR4, IFT81, RPL11, CSTF2T, AQR, PCNT, CEP250, ADPGK, NAE1, PLEKHA4, CPEB4, RPL7A, CELF5, MYO5A, TRAT1, PRPF6, UXT, SART1, MYO18B, SRSF6, TLN1, RPS25, TUB, MKKS, DHX8, PIK3R5, ANKHD1, EIF4EBP2, TUBGCP4, ARHGEF38, ATP11B, ALYREF, RPS14, TCHP, AURKA, CCDC12, INPP4B, EIF4EBP3, NUP107, PIAS4, TBC1D31, U2AF2, SNRPB, EIF2A, EIF3C, LRRC45, DMRT2, CSTF3, DAPK1, RBM38, PPIE, CPSF6, PRR32, ESRP1, PABPC4, SLC1A4, CAMK2N2, CEP290, PDCL2, ATG5, PABPN1, LUC7L2, KHDRBS3, RBM28, DCTN4, GABBR1, MAPKAPK2, HNRNPA0, UGP2, SENP7, CYTH4, NEK1, TOM1, INTS6L, KIF2C, LENG1, NDRG2, CPSF4, CNOT3, YBX1, GPATCH1, ANP32E, ELAVL2, CNOT10, EFTUD2, ZCCHC8, HNRNPA3, HMMR, AK6, RPS19, BEAN1, BUD31, LSM2, PPIH, NOVA1, GAS6, RPL13, SNRPB2, ID2, NLRC3, KHSRP, ERCC6L, NEK2, ANKRD45, DVL3, TYSND1, ENOX1, HSPA8, TMEM86B, RPS18, CHD3, RPS2, EIF1AX, KIRREL2, EIF2B4, CCDC14, UNC5CL, SYNCRIP, PPP2R1A, IVL, PRPF4, UBL3, STK26, DYNC1LI1, AKNA, YTHDC1, RAB3A, VLDLR, PLEKHG6, CD226, RAB15, RBM6, TRA2A, EDC3, RABL6, RHEBL1, EIF2B3, RAPGEF6, NR6A1, NEK6, RBM4, RPS6, CEP164, FNTB, RPL31, DYNC1LI2, KCNH5, DHX9, CEP128, CD2BP2, DENND1C, EIF2AK3, EIF3F, FBXO9, TRPV3, SRSF2, PKN2, SPAG9, CNTLN, SLC18A2, SF3A1, PODXL, PNPLA7, HNRNPH2, SF3B5, RIOK3, RPL4, CUEDC1, KIF6, RIMKLB, SNRPE, CEP350, FRMD4B, DCAF13, RPL10, RPS4X, TCEA2, EIF4A3, LSM6, HORMAD2, KHDRBS2, RPL23A, PRMT5, MGAT4C, HNRNPC, CHERP, ATF4, RPL30, CEP162, SRRM4, U2AF1, CRMP1, PPIL4, CRNKL1, DNAH14, DHX16, GNAI3, CLIC4, PLK4, SLC35F1, SNX21, TMEM169, CAMSAP3, KCTD4, NCBP1, SDCCAG8, SMNDC1, KLHL6, PCDH9, CLNS1A, CYLD, HNRNPK, DIS3L, IFT43, RPL35, TRIM15, UBA3, EIF3D, RBMX2, MATR3, CEP170, WBP4, RPL8, CPE, CETN3
